Paper: PMC6836678
Source: Rummagene, which extracts columns of genes from supplementary tables. Genes are given as human symbols even where the study used another organism, and not in the table's order.

Column: 13046_2019_1449_MOESM1_ESM.xlsx-Sheet2-Gene_Name
Caption: Recent studies have revealed that several cytoskeletal components have essential roles in regulating autophagy [**1**]  Additional file 1: Table S1. (XLSX 130 kb)
Genes (24): KIF5B, NPM3, ANK2, CENPF, MYO1C, AVIL, LRP1, CEP70, LMNA, MEMO1, TLN1, PTK2B, PALLD, PPIB, FLNC, CAP1, SPTA1, TES, PLEC, UBR4, DNM2, SHC1, ARPC2, CNN3
